Paper: PMC11287265
Gene lists read by software from the paper's tables and supplementary files (Rummagene). Names were converted to human gene symbols, whatever the organism studied; row order is not kept.

Column: pnas.2407159121.sd03.xlsx-Table_S3-Gene
Genes (2424): ADAMTSL3, MGAT4B, TTN, SCARB1, CNTN4, MMAA, GJB3, GALE, KCNIP3, TMED3, BCCIP, NFU1, CDKN1B, MERTK, RANBP17, CD6, DDB1, CRX, REPS1, STAM2, MAML2, NBN, EIF3M, QPRT, SYNE2, CLIC5, TEK, TPM2, HARS2, BMP15, CNKSR1, ENPP1, NCK1, SHB, FUS, KLHL3, GALK1, CAGE1, GTF2E2, GOLGA4, WDR19, MDM2, SGMS2, DUS3L, CDK11B, HRNR, NRCAM, CTSK, LCTL, ZNF24, PYGL, MYH4, CALM1, DLG4, LAT, MYO3B, ELP5, KCNJ4, HCST, LDLR, ITGB2, ACSF3, SPATA16, FIP1L1, SEC16A, ACVRL1, FYB1, CHN2, ATP5F1B, INA, HADHB, PRKACA, GRIN2B, AKAP9, SVIL, MEFV, ARAP1, ZFYVE16, DGKK, ESR2, PLA2G2D, HJV, VWA3B, TBX15, EIF2S2, ADAR, EFCAB3, PIP4K2A, ITK, DAB1, SIT1, KIF3C, KCNN3, CLEC12A, DYNLT2, ERCC6, FLVCR2, AKT3, VAV1, DOCK7, ATP6V1B1, RASGRP1, PRKCI, SLC7A14, SSBP3, TET2, INO80, NOB1, NTRK2, LILRB4, RHO, USP36, NATD1, NANS, SLC5A3, GRM3, MAP3K21, GDAP2, CDK2, GATA5, KIR3DS1, F12, CBFB, PNMT, TACC3, RICTOR, ERN2, CHGA, CD300LF, NFKB1, PIK3R2, MAGEA4, CTPS1, TSPAN7, ABCA4, SYNE1, HNRNPA1, MYO3A, HUWE1, SCN5A, NHS, HAO1, SSRP1, SH3PXD2B, P2RX6, AKT1, FGGY, ARID1B, CRIM1, CALB2, OR8D4, CDC14A, FER, VPS35L, PDGFRA, UBA5, TTR, THADA, KRT16, TAF4, MYH1, CHST4, GNS, LEPR, TLN1, ZBP1, SND1, EIF3A, CYP21A2, CAV2, FLOT1, FDPS, CDKL5, SPINK5, SF3B2, UPB1, KANK1, CRK, PLCG2, CYP11B1, TNS2, WDR5B, CDK6, CDC23, SF3B1, CIBAR1, LITAF, CYTH1, PC, EGFR, PFKM, KCNB1, LARP1, P3H4, SLC52A2, XPC, TAS2R16, PRC1, ECD, BTNL2, GNE, FUT3, ARFGAP3, NUMA1, DCHS1, ADAMTS18, LAMA2, LMTK3, SLC25A5, TRAPPC1, AKAP8, SMARCE1, MYH9, DEAF1, DYSF, AQP1, CNBD1, ABCC2, NKAP, ROR1, PES1, ADK, ACTC1, CCDC170, ANGPTL7, GALT, DYNC1H1, MMS22L, PPP1R11, ITGAV, QDPR, IFT80, PLEKHG4, RAD51, ARRB2, CHL1, NDST1, PPP1R12A, FYN, MCM2, LCP2, NUP93, PCDH19, MAGED2, AIFM1, SLC25A4, LENG1, MRPL3, LARP1B, PHB1, STK16, WNT5A, GALNS, TMPRSS6, GPI, PTAR1, POLE, RHOU, L2HGDH, PCCA, PTPRE, PRELP, PGAM4, ANOS1, IRF8, OTUD4, NOA1, ANKZF1, CACNB4, ELAVL1, ZC3H4, RUFY2, LTK, RYR2, TMPO, SQSTM1, OPRM1, C1orf162, TP63, INAVA, PLEC, RS1, PTGS1, LMTK2, GPC3, SPATA17, ALPK2, ADSL, FERMT2, SLC25A32, EZR, PRKG1, RBM39, FZD9, CLTCL1, CDC42BPB, PKD1L2, BLTP1, ADGRG7, PSTPIP2, CDK13, SGCE, NMNAT1, ITGA3, ITGB3BP, HS3ST5, CTNNA1, NR3C2, CALM2, EPHA4, SYT1, KCNQ2, EPHB1, RAD23A, ADCY10, FOS, SCAI, TNS3, IARS1, MYEF2, GSTP1, CLK1, TDP1, ATG2B, MASP2, SEPSECS, ACAT1, ICAM3, SPRED3, ANXA1, NSA2, GRK3, STAT1, RIOK3, SH3GLB1, TWF1, CPXM2, MTHFD1, GCDH, TG, CD79A, MARF1, CCDC137, ALOX5, SH2D1A, CDH1, KRT6B, PARP15, F10, TMC2, PIK3AP1, FGA, MPG, ANPEP, CAP2, MAP1A, ECPAS, WNT4, PDGFRB, ERP29, PDK1, BMS1, DHX58, ST3GAL5, DOK2, GRHL3, NDUFAF4, VCAM1, SHC3, FOXP3, WDR44, SNCB, REV3L, CYP1A2, GRIK5, SLC28A3, SESN2, IVD, MAK16, PLK1, TBK1, BLNK, UNC5B, GSS, RBL2, SAXO2, PLBD1, FLT4, AVPR2, TGFB1, NEIL3, SLC9A9, ANLN, DSC1, FABP4, NARS2, PIK3C2G, ATR, CDC5L, PAK6, FGR, TYROBP, TRPC4, ADAMTS16, HTATIP2, CTNNB1, PDHA1, SRRT, TPI1, AVIL, AR, NT5C, SYT3, RPE65, GART, EIF3J, LMTK1, STK4, HIPK4, CXADR, JUP, TRPV6, ZBTB46, PTPN12, ENG, KRT10, CCDC42, DGKA, MCM7, PKP4, ZNF281, RBM47, SYTL4, COL12A1, U2SURP, PTS, CLNS1A, E2F3, JAK2, LARP4, HDAC2, ASTL, ST3GAL6, PSG4, ARFGEF1, TEKT4, IMP4, GCH1, HYOU1, SORBS1, OTC, TACC1, SRRM4, MILR1, GAB1, EIF4G1, ACTG2, CNTN6, NLRP14, CD33, ADGRA2, CYBA, TTF1, ADGRL4, ZC3H18, KLC4, ZFPL1, NUP107, INS, TENM4, SRSF9, TMEM240, ROCK2, CHGB, IPO5, ITGB7, CALU, MAGEA1, DYRK1B, CASD1, SOX11, COL6A1, IGFBP1, TPM3, SYP, PLK3, CBR3, BECN1, DNER, PBRM1, APTX, NCKIPSD, MCM3AP, INPPL1, TC2N, NCF1, NLRP7, LIG3, SELE, PARD3, UROS, HMGB1, KIR3DL2, PPT1, BAG3, SOS1, MET, FLT3, RPGRIP1L, IL17RB, SCLY, DHFR, FGFR2, MUC13, CHST8, PGK2, XRCC5, H2BW1, NEB, SH2D2A, SIRPA, DCP1B, PKDCC, RBM4, MMP1, RPS6KB2, HGS, DYRK2, UPF3B, HELZ2, AHCY, GRB2, CDH4, IL3RA, HNRNPA2B1, PCDH15, SLC3A1, AGTR1, SEC24A, PRG4, MAP3K4, CREBBP, MED28, IGSF10, PVR, HIPK2, CNOT3, CCBE1, DOCK10, HLA-B, EPHB3, ERN1, KLB, SOX9, P2RX7, TGM3, ETFDH, APBB1, POLR2A, EPHA6, BPGM, CEP152, FOXG1, ARAP3, KRT18, H6PD, AKR1A1, FRMPD1, USP24, KRT39, QARS1, STK36, RNASE3, LCP1, MAK, SUGP2, IBTK, EXO1, POLR2L, AHSG, NEDD9, NUDT5, ZG16, RPS8, MYOM3, FXR2, TNNI3K, BTD, PKD1, CLK3, RBM3, C1QBP, DARS1, SF3A1, CBS, PSME1, CCDC39, MAX, ANK1, NDRG2, CDK12, MTR, IQCF1, HEMGN, TBCK, LRFN1, MIB1, SPEM2, TRMT61A, SOCS3, HMOX2, DUSP3, PAPPA2, CCNB1IP1, SDCBP, IRF3, ENO1, RPL21, SIPA1L3, ANKK1, CD3G, ACTN1, CD72, FUBP1, IQGAP3, PSEN1, MYCT1, PLD2, JPH2, ORM1, FOXC1, CPS1, LLGL2, HNF4A, ZNF569, LAT2, PSMA7, SAG, JMJD7, BBS10, RET, ANXA6, ARFGEF3, SH2B1, STOX1, CCRL2, DLG2, FCRL6, SBDS, PTEN, RGS13, SCIMP, GJB4, KAT8, XRCC4, MPZL1, DDX27, PSMD9, FAM81A, ACSM1, SLC27A4, APBA1, ACTB, PRKRIP1, LSAMP, TEKT5, PTK6, PTPRD, KDM5A, TMEFF2, HLA-DRB1, APOA1, ETS1, BIN1, OAS3, TARDBP, MSH2, PAK2, PRIM2, NDUFS1, XPA, ADA, ITSN1, GRB14, INPP5D, GUCY1B1, ACAD9, NAT1, MTM1, TSPAN12, MAP6, AMZ2, TOM1L1, MCM3, COX4I1, HNRNPK, NKD2, GRIA4, ACP1, HAUS3, ITGA11, YES1, TAMALIN, LDB3, GRB7, DOK7, OPA1, THRAP3, CAT, GABRA1, NGEF, TJP2, CTNNA3, KNL1, SVEP1, BCO1, CTRB2, GPX4, PURA, ASS1, EPHA2, MTDH, PUS7L, DCLK1, PADI3, UCN3, ACLY, B4GALT6, CLNK, PDE4DIP, NR3C1, KRT3, NSD1, MICA, TMED1, PKP1, RBL1, ZBTB5, MEGF10, HP, RASA1, ZNF445, ADD2, PDE6C, GLRA1, MMP23B, LAMA1, USP8, PRPF8, SMARCC2, BLK, MMUT, NTMT2, RBM15, ITGB3, PRKCG, TF, TMEM130, RABL3, STAM, NWD2, CYP3A4, SMCHD1, MYH3, ADH1B, ESS2, CAMKV, STAT4, CPO, FAT4, KCND3, FGFR3, MYO5C, TMEM230, CCDC60, FANCA, ADGRG2, TRPV4, SYN1, KRT73, CCT7, RNLS, TBCB, SLCO4A1, KIAA1217, TIA1, LUZP1, NANOG, CSF1R, DDR2, VDAC3, THRB, SMAD2, SH2B2, PRDX3, PRKDC, TRIO, PLCG1, DNAI2, ALDOA, CTSD, VPS13D, RECQL4, LSR, TPP1, BCO2, MTMR14, VDAC1, ABI1, HTR1A, PECAM1, DYRK4, COL22A1, MT-ATP8, DDX18, GLYATL2, MPI, CFTR, SLC4A1, NPPA, CCDC93, KLC1, AK7, HNRNPH2, SNX1, DUOX2, PRAG1, GNPTAB, GPRC5A, PTPN11, OR6K6, CD3E, COL4A1, GAMT, ANXA3, CTNS, DHFR2, NSMAF, MRPS34, NOX1, RBBP6, SUCLG2, RBCK1, CDH17, PAX2, TTC7A, PGK1, AMPD1, PCDHGA5, TRAT1, KNSTRN, CCPG1, CXCL11, ACTL6A, ACAN, USP9X, HEXA, POM121C, ALOX12B, ACTN2, NOS3, GPD2, EFHD2, TYW5, CYCS, BRIP1, ALDH1A1, BRCA2, DCC, SYNM, GCG, SLC18A1, FLNB, TOP1, SAMHD1, VIL1, PATJ, LAMC2, PTBP1, OR10C1, RPAP3, CTTN, IL1RAPL1, GBF1, CD3D, IL23R, UNC13D, RPS19, IGSF9, KDM1A, DNAJC13, PLEKHA2, APC, TAF1L, PLEKHG2, HRC, KDM3A, TAF6, SFI1, TUBB3, MLPH, STPG1, ARSB, RHBDD1, KRT33A, ATP6V0D2, PPA2, TMEM87B, AKR1B10, SIGLEC12, ARAF, PHIP, PTPRR, ATP6V1A, CDH13, ANGPTL3, FRK, YWHAZ, ST6GAL1, CASQ1, RUFY1, GUCY2D, ERBB2, ZZZ3, CLCA1, MBD1, APRT, OPTN, PHF8, PDLIM5, MAP2K3, RIOK2, CD93, BARD1, A2M, HSD17B4, KRT76, KIF11, UQCR10, MYH7, VAV2, ACTA1, AURKA, NUBPL, CENPF, UNG, HMGN5, IRF2BPL, DHCR24, PRMT5, FBP1, BCOR, MXRA5, RASAL2, FANCD2, MUTYH, WBP2, ALOX12, PYGB, GLS, CFAP58, CHRND, NYAP2, TXNRD2, CARMIL1, THEMIS, TRIP6, PROS1, SUMF1, CYP19A1, ANK2, PDK2, LGI1, MLH1, OR4C12, ESD, PFAS, NLRP3, NOTCH3, AKR1C2, IFT140, STXBP2, DHX37, GNB3, EXPH5, PRSS3, NYX, MYO7A, MRPL28, JAGN1, RANBP2, SQOR, GRAP2, KANSL1, FAM161A, EPHB4, KCNA3, IQGAP2, CAP1, PTDSS1, ADAM12, CFAP221, KCNE3, FKBP6, STAP1, DCTN1, TERT, TIRAP, ZNF347, G6PC3, ZMPSTE24, DDR1, JUNB, RAPH1, ARPC1B, CTSC, HPRT1, NDUFS8, H3-5, KCNJ1, SLC4A11, BRD4, CAVIN1, FNBP1, CFH, GLUD1, GRIN2A, CDH2, KPNA1, IL1B, SRD5A2, RPL5, SRP14, GLI3, SLAMF7, MEP1A, ELMO2, AHNAK, PPP2CA, CKB, RMI1, COL10A1, MISO1, FAM120A, NUP153, IARS2, FRS2, SKAP2, CASP5, FHIT, ESYT1, HSP90AB1, AAK1, ARAP2, DDX5, TRRAP, KRT13, NCR1, DEGS1, CCT6B, ANXA2, ANG, CD5, MYC, VIM, CACNA1C, ABCD1, DLG1, ABL2, GJB1, PLEKHA7, SCN2A, ACO2, RAPGEF6, HFE, NOMO1, PABPC5, ELP3, LRP1B, CLIC1, KRAS, KHSRP, TUBA4A, NAMPT, RPS6KA3, ZAP70, FBXO8, DOCK3, RAB3C, PLA2G6, STRN3, TUBA3E, TOP2B, EEF2, NAA50, HINT1, MCCC1, MME, APP, METAP2, ACTN4, BCKDHA, ABL1, CAMK2B, EIF1, XDH, TNS1, MITF, SLC6A2, MTOR, BST2, IL36A, UNC13B, ARMC9, TMPRSS12, CPT1B, KIT, GSDMD, EHHADH, GPX1, BCR, EPHA3, GHR, PIK3R1, OR2T1, NEU1, API5, RAPSN, NPHS1, F5, RCOR3, C1orf116, HNRNPF, HCN4, UGT3A1, PTK2, MAPRE2, TRIM28, YIPF7, RAD9A, HOXB7, PARP4, CAVIN2, NEGR1, NTRK3, LIME1, MANF, PRPS1, GINS1, UROD, GYPC, CRYBB1, BMPR1A, NKAPL, GPD1L, OSMR, CLSPN, PDE6A, SLIT2, CRB1, BLVRA, KRT74, DSCC1, SCARF2, MYOF, PACS1, EPHA5, ECE2, PDZD2, UGT1A1, SPRR3, NPC1, FAM171B, TLR5, RPF2, DCLRE1C, RFX2, H1-3, GFAP, GATA6, UBR4, PRDX6, ITGB4, DDX3X, MYLK, PLPP7, SCAMP3, PRKAR1A, EDAR, UQCRC1, BBC3, MDM4, FNDC3B, CLK2, NOG, CALCOCO2, SLC22A14, MARS1, LRCH3, RNF175, FLOT2, INTS13, GAN, HDAC3, CFAP47, ANXA13, SART3, HS6ST3, ADRB2, AACS, RARS1, COX7A2, PGAM2, ALPL, DSP, ZIM2, AICDA, FXR1, SMG1, TIAM1, LCT, WDR1, GLE1, LPP, CSNK2A1, SGSH, DDX49, COL4A2, NFASC, PDPR, THAP1, TUBB8, DVL2, MMP21, TTC3, MAN1B1, BAP1, HARS1, MNS1, SLC12A3, PDCD4, DGKE, BRDT, FARSB, LDHB, CD44, KCNA1, CHST6, PARP1, PIGB, ABCC6, PTPN14, PTK7, MCCC2, GNAS, PTPRN2, OCLN, EIF2B3, ATP13A2, ELN, WASF3, CORO7, GGCX, AQP6, ZNF80, SDHB, ARPC3, MEMO1, NRK, INSR, SPP1, BBS4, AKR1B1, NTN1, IFNB1, EPHA10, EDNRB, IGF2R, ALDH3A1, SLC38A4, USH2A, CLRN1, LARGE2, TMTC3, ITPR2, SHC2, BEST1, APOE, WAS, SLC39A4, PITPNA, KIF4B, ATP2A2, UBA7, TGFBI, SDC4, LGR4, KBTBD13, VCL, BRD1, SPTLC2, MAP9, SI, CCR1, CARD11, CCDC102B, GARS1, PTPRZ1, HLA-E, ACTG1, PTPN18, SYCN, ARHGAP5, ALDH3B2, EFS, PSTPIP1, SPAST, DOK1, SLC34A2, EFHC1, CPT2, APBB1IP, ANAPC4, XRCC2, BCAR1, NTRK1, STAP2, DOCK4, GCHFR, GSTA2, NELL2, KLK2, SPEN, PDCD6, MAP2K6, HJURP, RPA2, MYO5A, MYH6, IGF2, DLK1, TH, PKP2, MT-CYB, GLDC, SERPINB1, EIF2B5, PDCD6IP, ARFGEF2, ABCC1, TKTL1, CYP2D6, KRT8, CPLANE1, SETDB2, AKR1D1, VAV3, ERBIN, CLCNKB, TUBB, FERMT3, CCDC82, TEC, PGM1, LGR5, TSC2, FOXL2, BDKRB2, NR4A2, STK11, GSTA3, KLHDC9, GLUL, SIM1, RAI14, TTLL5, NFATC1, MECP2, MC4R, G3BP1, OR1A2, SNRNP200, RGS17, CHKB, MAP1B, ATM, SMN1, CDKN2A, APOB, ASL, RASGRP2, RECQL, HNRNPH3, KRT1, VCP, FHL1, BCLAF1, CNGB3, PEAR1, BEX1, STX5, GIMAP6, MGRN1, CD55, SPINT2, ERCC4, LYN, TFG, CDC37, PLIN1, TP73, F13A1, FREM2, KRT26, ETNPPL, NPC2, WHRN, HIKESHI, ALPK3, FGB, MOCS2, RITA1, EHD4, GCLC, ZNF573, ALDH1A3, KAT6A, HK1, SERPINC1, PGM5, YPEL4, CSNK1A1, BUB1, NFIX, TRPM4, NUP98, CLDN7, TWF2, LRRK2, STAT6, IFT172, B4GALNT2, ABCC8, CEMIP2, ITPR1, ERBB3, TPO, MYOM2, PIK3CA, CSNK1G2, ALDH2, ZSWIM4, LY75, GBA3, PMM2, MCPH1, IGF1R, ARHGDIA, MCM4, DPYSL2, TKT, NDUFA8, KRT24, ASAH1, BCHE, ATP7B, ABLIM1, ACSL1, CDC14C, GANC, LY9, SUPT6H, TREM1, CD207, FKBP4, TGFB2, ATP6V0A1, HRAS, NSMF, EFR3A, ZG16B, ALK, PCDHGA1, CBX8, CRACR2A, GRIN3A, EFCAB12, SSX7, RERE, CKAP2, FGF23, GAA, SORL1, MISP, CD209, SERPING1, CLEC12B, FLNA, SLC1A1, FLI1, LEF1, FGF7, CAPN1, MAPK3, ZNF236, SFPQ, CCT6A, ISLR2, ATRX, DYNC2H1, CHD7, DDX41, HAP1, CKM, PDP1, SDAD1, NUP160, ALDH5A1, F8, WDR48, DHCR7, KARS1, LRRK1, SCO1, ATP2C1, F11, CSK, WNK4, APOC2, MIPEP, MYO1B, EZH2, PAM16, LRP5, HHIPL2, USP25, UHMK1, TLK2, IFNGR1, DCLK2, SART1, HYDIN, DENND2B, HDX, TXK, CNGA3, GRAP, AASDH, CDA, GRIA2, ARHGEF7, TSSK2, KCNMA1, GNAT1, VWA1, KISS1, SOX10, NPHP1, PLOD2, RAD52, KCNJ3, SHANK3, COX10, MPZ, SEC22B, LRP1, CYP39A1, DLG3, MIER1, MMP13, OR51B6, HBG2, COL8A2, KCNH2, EPHB2, NUCKS1, APOA4, TSHR, CST4, GOLGA5, NOL8, IRS1, YY1, GDPD5, ACSBG1, GCSAM, ITSN2, GBP6, B4GALT4, PSMB1, HBD, ZNF862, PANX1, RIPK2, CRKL, CD79B, MFSD8, DDX46, SETX, PDPK1, KIRREL3, TTK, DNAAF11, EPHA8, EFHC2, CC2D2A, TP53, TBL1X, TJP1, DDX3Y, SNCA, SPTBN2, DSG2, B3GALNT1, DAB2, XPNPEP3, ADAMTS9, LGALS3, PPP1CB, LYZL6, UROC1, ABHD12, DAZL, TXNRD1, LAIR1, BBS2, PCNX4, UMPS, MAP2, SMS, LCK, PLXND1, POR, RBMX, DYRK3, RIPK1, ACOX1, PTK2B, ITGAE, OTULIN, ARHGDIB, ZDHHC23, OTOF, PDE6B, TGDS, TPM1, PYGM, RPL35A, IGSF22, BACE1, LBR, RP9, CRELD1, FCRL3, HBB, RFC1, VWDE, ORC6, KRT75, CHERP, STIP1, UGGT2, HLA-DQB1, EIF2B4, SF3B3, IRAK3, ADGRD1, PHACTR1, RB1, RAC1, SENP1, YAP1, NUFIP2, JMJD1C, CPOX, GNB4, SHC4, NEDD4, MATR3, FAS, FLNC, GRIN3B, RHOA, RACK1, FN1, BTK, FABP5, HLA-C, NPY1R, TMIGD2, HLCS, PKLR, STK3, TEKT1, PAX5, CHP2, TTLL10, HDAC6, SYK, UNC13C, IGLL1, FNDC1, NVL, FXN, CDH5, PTPRC, ASB2, CLDN14, ADAMTSL2, TNNI3, C7orf57, RPL23A, RIN1, NEFL, PARS2, AKAP3, GTF2I, TRIP4, ADPRS, RAC3, PARK7, BUD13, FAM120B, NCF2, CASK, MAPK14, SFSWAP, ARF1, TNIP1, GIGYF2, CD226, MELK, SPMIP6, C1QTNF1, RLF, METTL13, VPS13B, FGFR1, CCDC88B, IRS4, AMH, LMNA, CRYAA, POMT1, RAB14, AKAP4, CYBB, CKAP5, RAF1, TWNK, CTNND1, AFAP1, XRCC1, ARHGAP1, OR2A5, ASIC2, SLC9A1, APCS, VAMP7, GIT1, GRIA3, PAK1, HGD, VWF, CP, ADGRE2, GSTA1, OAS1, NPHS2, CLOCK, SLC35G2, UCP2, SFN, CTLA4, MCM6, FGF11, GH1, GAS6, GCNT3, TTC21B, RAC2, CAMKK2, KCNJ12, TNK2, FH, WFIKKN2, FBXO15, RHOB, KCNN2, MYO9A, PPP2R1B, ESR1, ITGAL, DCDC2, AP1S3, SDC3, PLP1, MMP8, PELP1, ATP6V0A2, MAGI2, DCX, AKT2, ADGRE1, SRSF1, MYH2, CAV1, SDHA, WWOX, PHF14, DTX3L, BMPR2, ACTA2, CFAP410, CHRNA7, PROM1, AXL, FMNL2, PRKCZ, HSPA4L, LACTB, RARRES1, SLC15A2, SEMA3F, OSCP1, ADM, MIXL1, IRAK4, NPSR1, BLM, KIAA1210, HCK, CDH23, F9, MMP11, PDE10A, OR8K3, HBA1, KCNN1, TARS3, IST1, CD300LB, MMP3, MAGEC3, CSNK1G1, STX17, IDH1, GPR179, PRKCD, SAXO5, GPATCH8, SPTBN1, CBLB, RIPOR2, NFKB2, RYR1, ICAM2, ABCC12, RNASEH2A, ACADSB, TRIM39, GATA2, PIK3C3, IRS2, FLG, FAM20C, PI4KA, FAH, PFKFB3, EPM2A, CUX2, NF1, GSDMC, GRB10, CACNA1H, CARD9, ZBED5, NR2E3, CYP7B1, RBP2, PPP2R1A, ECHS1, GABRB2, ALB, RBM10, BAD, DPP10, PRKN, SCN4A, BSCL2, DPH6, ITGAM, NAXD, MYBPC3, FGFR4, ABCB7, GRK2, HIPK3, LHX3, CDC73, IFITM3, DRC7, CDC42EP3, ENTPD3, EML2, SPTB, UQCRC2, PLXNA2, TTPA, TBC1D14, GAPDH, GPX2, LRIT3, CCDC70, FES, OR1A1, CD34, UBA1, VANGL1, FBN1, NTHL1, PANK2, TASOR, ROS1, CCDC178, LY96, EPOR, ETV6, MAN2A1, LRIF1, STAT3, PAH, MAPT, ERBB4, UFSP2, ACOXL, BCL6, DES, THOC5, PMP22, DNAH3, GIT2, IL1R1, GLB1, EIF2AK3, REEP3, FAM111A, KCNJ11, SASH1, AASS, SPTAN1, SELENOK, HESX1, GUCY2C, ALX3, CTCF, ASCC1, ARCN1, CERT1, EMD, MTUS1, YWHAG, CASP10, RPL35, RNF213, SRA1, GFPT1, MPP4, IL2RB, NID2, LDHA, EPS15, FGF2, CACNA1A, CDK4, ATP7A, GDI1, TPR, AIPL1, HLA-DPB1, DOCK2, CDK1, ADA2, CYP3A7, STX2, XPO1, AMPD2, ZNF283, TSC1, HSPA9, SACK1C, PPIG, GCK, TLR3, TUBA1A, ZNF665, KRT40, RSPO4, CRLF1, FAM114A1, ZNF676, CYP4A22, ATP4A, TRIL, PHB2, EXOSC3, LPL, BUB3, MACC1, GALNTL5, IDH3B, AGO2, MGMT, MTHFS, BCL2, LPCAT3, SHF, TGM4, TUBB2B, PDLIM4, NNMT, ABCG8, NOS2, SCN1A, PTPRJ, LSP1, ZFP69, TK2, BOD1, OR2B11, HCN1, PRDX1, SPMIP9, CD247, DNMT3B, CLCN4, EEF1A2, ITGA7, CCDC116, TGM1, CFI, CSRP3, KRTAP20-2, FGF6, PMS2, GAB2, G6PD, RAB7A, CEP120, CDV3, CNGA2, EP300, ZNF100, BMX, STARD8, COL6A3, FGG, WDPCP, MMP14, INPP5E, DNM2, SRC, KDM4C, KDR, PUM3, DCTN4, PECR, MAOA, CDAN1, CYP17A1, ASPA, HSP90AA1, CYB5R3, UBTF, ODAD3, DOK3, MCFD2, STAT2, POLR3A, HSPA1A, KCNQ1, CDK5, MUC17, BIRC3, FLT1, LEMD3, MANEA, FMO5, PLCD1, RGS16, GSTO1, ETHE1, CASP8, FSHB, CDC42, CHAC2, DHODH, IPO4, AKR1C3, MYL3, IKBKB, TP53TG5, SLC26A3, EIF3K, KIAA1614, CSF2RB, MRGPRX1, HBG1, CD19, PAPOLG, ARRB1, ACTR2, TNS4, CALM3, ATP8B1, SLC28A1, PIGN, MYO1D, SLC25A1, HADHA, TFRC, NEFM, REPS2, SHH, PLK4, CD59, ACOT4, CLIP2, MUC1, HCLS1, C4BPA, ASAP3, LDAF1, OR1D2, LRP2, GNAQ, DCTN2, SLC16A6, SARDH, GANAB, POC5, PTPRF, EFCAB6, PLAUR, SKAP1, AP2B1, PTCHD3, SCP2, KDM4B, TNK1, TFR2, SARS2, EREG, GAGE12J, ENTREP3, L1CAM, MYOC, PAK5, DAPP1, SLC7A7, OPRK1, USP54, PTPRA, ASNS, ALAS2, CHN1, NEK9, RAB11B, SH2D1B, HMGCL, NRAS, IKBKG, TMEM43, MAP3K2, KCNT1, MKI67, SPRY2, GREB1L, HSPB1, GPR143, LASP1, AGXT, ZNF830, GBA1, GATD3, TGM2, GATM, MYL6, TRPC6, LRRC7, CAD, BPIFB2, TNC, RECQL5, PTCHD1, MYO1A, CYP24A1, GATAD2B, TUBGCP6, SRRM2, IGFALS, NXPE1, MYL12B, HCRTR1, BCS1L, ZNF543, KRT12, PTGS2, NFKBIA, HRH1, FAM3D, ELMO1, CAMK2A, MSH6, ANTXR2, HLTF, RCN1, RXRA, OAT, CABP5, RBM14, GNMT, ACADM, BOP1, CASQ2, SLC2A4, TIMP3, RP1, ATXN2L, LRIG1, PAFAH1B1, FOXF1, UBD, NRAP, DTX2, ELMOD3, MAPK13, ROR2, CILK1, PIGA, PDK3, NCK2, POLD1, DPPA2, VNN1, ALCAM, CWC22, CXXC1, MMP9, MAVS, CBLC, TYK2, KRT17, MORC2, ZPLD1, CEACAM7, RPGRIP1, MYD88, MBP, UBE3A, SLC20A2, STK33, KHDRBS3, PSMB9, FOXI1, GNB1, INSRR, GSR, IDS, FAM221A, KRT19, C10orf71, KRT14, TNIK, ALDOB, CFAP45, CTNND2, VHL, SLCO1B1, LEMD2, SACS, CDC45, EIF3I, VSX2, RAD50, CD28, NIPBL, ZMYM2, TNRC6B, IL21R, YBX1, EIF3E, GJA1, NBEAL2, AFAP1L2, MVD, TNNT2, STAMBP, HMGCS2, STXBP1, PTPRT, LPXN, VASP, F2, CEP43, LAMA3, GATA1, CBL, MPL, SKIC3, SERPINA1, TMCC2, MUSK, BRD2, SET, KLHL4, PGAM1, DNTTIP2, PIP5K1B, UBR5, IL6ST, TBX21, AFG3L2, NCAPD2, TYRO3, DIDO1, CNNM3, SIX3, SMC1A, SMAD4, JAK3, MYORG, POLR1C, FGF10, LAX1, EPHX1, PABPC4, DNAH5, RMDN3, OR4C46, SNX9, TGFBR2, OR52J3, CYP2C8, HAGH, CD200R1L, SERPINA7, CYFIP1, NMT1, DNM1, SPATA18, ANO1, RPL10, FBXO3, PRPH2, SMARCA2, ACE, MT-CO1, CDCP1, SETD2, PKHD1, USP9Y, TCF12, MMP27, ROBO1, TRPV1, CRYGS, KBTBD2, OR8H2, PRNP, MST1R, GPAA1, NETO1, PEAK1, HLA-A, RRAS, FOXE3, SEL1L3, GDNF, MARK3, KMT2D, IRF6, KMT2B, PPP1CA, ECEL1, RAB18, MAP3K7, CHEK2, EPHA1, SLC22A5, FCRL4, TTYH2, GRIN2D, NFIC, NEDD4L, OR8U3, SRPK2, JAK1, STOML2, FRMD1, PLOD1, ITGA2B, THG1L, LZTR1, IL4R, SYT2, L1TD1, PHEX, ASB10, MAST2, SERAC1, SHC1, PKMYT1, SACK1B, CSNK2A3, CCR5, PPFIBP2, THOP1, H2AX, ARVCF, EPHA7, CYP4B1, FBXO5, BICD2
